Gene lists read by software from the paper's tables and supplementary files (Rummagene). Names were converted to human gene symbols, whatever the organism studied; row order is not kept.

Genes (9): NLRP14, NLRP5, OOEP, PADI6, SKP1, TLE6, UBE2D3, UHRF1, ZBED3
Column: 44318_2026_895_MOESM2_ESM.pdf-1-Protein

Paper: PMC13728194
